Paper: PMC12086457
Gene lists read by software from the paper's tables and supplementary files (Rummagene). Names were converted to human gene symbols, whatever the organism studied; row order is not kept.

Column: 2759-7504-71-2-0076.nxml-Table_1-Locus
Genes (20): DNAJC6, PARK7, PINK1, LRRK2, VPS35, PSAP, UCHL1, PLA2G6, PRKN, EIF4G1, FBXO7, PTPA, ATP13A2, GIGYF2, VPS13C, HTRA2, CHCHD2, DNAJC13, RAB32, SYNJ1

Column: 2759-7504-71-2-0076.nxml-Table_1-Gene_symbol
Genes (20): CHCHD2, DNAJC13, LRRK2, HTRA2, SYNJ1, PINK1, VPS35, FBXO7, PARK7, PLA2G6, PRKN, EIF4G1, RAB32, PTPA, VPS13C, SNCA, PSAP, DNAJC6, GIGYF2, ATP13A2
